Paper: PMC9202916
Gene lists read by software from the paper's tables and supplementary files (Rummagene). Names were converted to human gene symbols, whatever the organism studied; row order is not kept.

Column: pgen.1009804.s002.xlsx-Sheet1-Unnamed_3
Caption: A custom genotyping microarray for selected feline disease and trait associated variants (**S2 Table**)  Tested disease and trait associated variants.(XLSX)  Click here for additional data file
Genes (46): MC1R CYP11B1 TYRP1 ABCB1 AIPL1 GUSB F12 DPYS GM2A KIF3B GRHPR LPAR6 GBE1 LMBR1 HEXB ASIP WNK4 KIT IDUA FGF5 KRT71 TRPV4 MYBPC3 MLPH GLB1 TBXT FASLG HES7 COLQ ARSB ETFDH NPC1 F9 TYR NPC2 CLCN1 CYP27B1 LIX1 HMBS CEP290 PKD1 UROS LPL ALX1 FOXN1 PKLR
